Gene lists read by software from the paper's tables and supplementary files (Rummagene). Names were converted to human gene symbols, whatever the organism studied; row order is not kept.

Genes (845): ABCA8, ABCC2, ABTB1, ABTB2, ACADSB, ACKR1, ACRBP, ACSL5, ACVR1B, ADAM19, ADAM23, ADAM28, ADAM33, ADAMTS17, ADAMTS6, ADAMTS9, ADAMTSL2, ADCYAP1, ADGRA2, ADGRB3, ADGRE2, ADPRS, AEBP1, AGT, AHNAK, AHNAK2, AIF1, AIFM3, AK4, AK5, AKAIN1, AKNA, ALDOB, ALPK1, ALPK2, ALPL, ANG, ANGPT2, ANGPTL2, ANGPTL4, ANGPTL7, ANKRD18A, ANKRD29, ANKRD34C, ANKS1B, ANO9, ANTXR2, ANXA1, AOC3, AP1AR, APCDD1, APLN, APLNR, APOC1, APOC3, APOD, APOL3, AQP3, ARG2, ARHGAP23, ARHGAP29, ARHGEF1, ARHGEF6, ARL4C, ARRB1, ASAP2, ASB9, ASCL2, ASIC1, ASIC3, ASPN, ATCAY, ATG16L2, ATP8A2, AURKC, B3GALT1, BACE2, BASP1, BCAM, BCL2, BDH1, BGN, BIRC3, BLK, BMPR1B, BNC1, BOC, BRCA2, BRINP1, BST1, BST2, BTBD17, BUB1B, C1QA, C1QB, C1QC, C1R, C1S, C2, C3, CA3, CABLES1, CABYR, CACNB1, CACNB3, CALB2, CALHM2, CALY, CAPN13, CAPS, CARD16, CASP8, CAV1, CAVIN1, CBLC, CCDC136, CCDC188, CCDC80, CCL21, CCL4, CCR1, CD109, CD163L1, CD248, CD300A, CD37, CD3D, CD3E, CD52, CD53, CD58, CD74, CD84, CDH11, CDH5, CDK8, CDKN1A, CDKN1C, CDRT4, CELSR1, CERCAM, CERS1, CFAP54, CFD, CFH, CGN, CH25H, CHAD, CHD5, CHL1, CHN1, CHRDL1, CHRDL2, CHRNA3, CHRNA5, CIMAP1B, CIT, CITED4, CLCNKA, CLEC2B, CLEC2D, CLSPN, CMA1, CMTM3, COL11A1, COL14A1, COL15A1, COL16A1, COL18A1, COL1A2, COL27A1, COL28A1, COL2A1, COL3A1, COL4A2, COL4A5, COL5A1, COL5A2, COL6A1, COL6A2, COL6A3, COL8A2, COL9A2, CPXM1, CRHBP, CRISPLD1, CRISPLD2, CSF1, CSF1R, CSF3R, CSK, CST2, CST7, CTH, CTSG, CTSV, CX3CR1, CXCL12, CYBA, CYBB, CYGB, CYP1B1, CYP4F12, CYS1, CYSLTR1, CYSRT1, CYTH4, CYTL1, DAAM2, DCPH1, DIO2, DISP2, DMD, DNM3, DOC2B, DOCK2, DOCK8, DPP7, DPYD, DPYSL3, DRC12, DSCAM, DTX1, DUXB, ECM1, EDA2R, EDARADD, EDN1, EEIG2, EFEMP2, EFNB3, EHD2, EHF, EIF5A2, ELFN1, ELK3, EMID1, ENC1, ENG, ENPP3, ENTPD3, EPHB4, ERC2, ERICH5, ESAM, ESR1, ESRRB, F12, FABP6, FAIM2, FAM111A, FAM20A, FAM81A, FBLN1, FCER1G, FCGR2C, FERMT3, FES, FEV, FFAR4, FGF7, FILIP1L, FKBP10, FLNA, FMN1, FMNL2, FMNL3, FMO1, FMOD, FN1, FNDC11, FNDC4, FNDC9, FOSL2, FOXE1, FOXO4, FPR1, FRMD4A, FRMPD3, FUOM, FXYD2, FYB1, G3BP1, G6PC2, GABBR2, GABRA1, GABRA2, GABRA3, GAD1, GADD45G, GALNT10, GALNTL6, GARIN6, GCNT4, GFRA1, GGACT, GGT5, GGTA1, GJD2, GLB1L2, GLI1, GLIS3, GLP1R, GLRA1, GMDS, GMIP, GNA15, GNG7, GOLT1A, GOT1, GPM6A, GPR132, GPR153, GPR173, GRAMD1A, GRAMD4, GREM2, GSDMD, GULP1, GYPB, GYPC, H2BC26, HADH, HAND2, HCLS1, HCN4, HDAC7, HDC, HECW1, HEMGN, HES1, HES6, HEXD, HIC1, HIP1, HLA-A, HLA-B, HLA-C, HLA-DMA, HLA-DMB, HLA-DOA, HLA-DPA1, HLA-DPB1, HLA-DQA2, HLA-DQB2, HLA-DRA, HLA-DRB1, HLA-F, HMCN1, HMOX1, HRH2, HS6ST2, HSD17B13, HSD3B7, HSH2D, HSPB7, HSPG2, HTRA1, HTRA3, IAPP, IFI16, IFI44L, IFI6, IFITM1, IFITM2, IFITM3, IGFBP4, IGFBP6, IGFBP7, IGSF6, IL13RA2, IL16, IL18R1, IL1B, IL3RA, IL4R, IL7R, ILDR1, INHBA, INHBE, INPP5D, IRF1, IRF7, IRF8, ISG15, ISLR, ITGA11, ITGA2, ITGAX, ITGB2, ITGB7, ITIH5, ITPKC, ITPRIP, JAML, JCHAIN, JPH4, KANK2, KBTBD4, KBTBD8, KCNAB2, KCNB1, KCNE4, KCNH3, KCNH8, KCNK5, KCNN3, KIF19, KLHL33, KLRK1, KNTC1, LAMA4, LAMB2, LAMB4, LAMC3, LAPTM5, LAT2, LATS2, LAX1, LCAT, LCP2, LDB3, LDHAL6A, LGALS1, LGALS3, LGALS9, LHFPL2, LMNA, LMO4, LMOD1, LMTK3, LOC122513141, LPAR4, LPCAT2, LRCOL1, LRP1, LRRC53, LRRC74A, LRRCC1, LRRN4CL, LRRTM2, LRRTM3, LST1, LTBP1, LY6E, LY96, MAB21L2, MACC1, MARCKSL1, MCOLN3, MDK, MEGF6, MEP1B, METRNL, MEX3A, MFAP2, MFAP3L, MFAP4, MGP, MICAL1, MICALL2, MISP3, MLIP, MLPH, MMP2, MMP9, MNDA, MRO, MS4A2, MS4A4A, MS4A6A, MS4A7, MSR1, MSX1, MTPAP, MUC3A, MUC5B, MUSK, MXRA8, MYBPC2, MYC, MYH11, MYL9, MYO1F, MYO3B, MYO9B, MYOF, NAALAD2, NABP1, NACAD, NAPRT, NAV3, NBL1, NCOR2, NEB, NECTIN3, NEMP2, NENF, NEURL1B, NEXMIF, NFATC4, NFKBIE, NGFR, NHLH2, NID1, NKX3-1, NLRC5, NLRP3, NNMT, NOD1, NOTCH4, NOTUM, NPEPL1, NPIPA1, NPNT, NR2F1, NRP2, NRXN3, NSG1, NTM, NTN1, NTRK2, NYNRIN, OC90, OLIG1, OMG, OPRD1, OSBPL3, PADI2, PALD1, PAPPA, PARVG, PBOV1, PBXIP1, PCDH10, PCDH9, PCDHGA9, PCOLCE, PCOLCE2, PCSK9, PDCD1LG2, PDE1A, PDE4B, PDE7B, PDGFB, PDLIM3, PDLIM4, PDLIM7, PDX1, PDZRN4, PFKFB2, PFKFB3, PGF, PGM2, PHACTR1, PHF24, PHGR1, PHLDA3, PHYHIP, PIDD1, PIF1, PIGA, PIGR, PIK3R6, PIM1, PLA1A, PLB1, PLEKHA4, PLEKHO2, PLPP2, PLVAP, PLXDC1, PLXDC2, PLXNA1, PLXND1, PMAIP1, PMEPA1, PODN, POLE, POLQ, PON1, POU2F2, PPARGC1A, PPFIBP1, PPIC, PPM1E, PPP1R14A, PPP1R16B, PPP1R18, PPP1R1A, PPP1R3B, PPP2R3B, PRCD, PRDM1, PRELID3A, PRELP, PRF1, PRG4, PRIMA1, PRKCB, PROCR, PROS1, PRRT2, PTAFR, PTCHD1, PTGDS, PTGER4, PTGIR, PTH2R, PTP4A3, PTPRC, PTPRU, PUSL1, PXDN, QRICH2, RAB34, RAB7B, RADIL, RAMP2, RAMP3, RAPGEF3, RARG, RASD2, RASGEF1B, RASGRP1, RASGRP3, RASL11A, RASSF10, RCN3, REEP1, RELT, RERG, RET, RGS1, RGS12, RGS13, RHBDL3, RHEX, RHOC, RIN3, RNF122, RNF125, RNF6, ROBO2, ROM1, RUNX1, RUNX2, RUNX3, RYR2, RYR3, S100A13, S100A4, S100Z, SAA1, SACS, SAMD4A, SAMSN1, SCARA3, SCN7A, SCNN1D, SCRG1, SDC3, SEMA6C, SERPINB9, SERPINF1, SERPINF2, SERPING1, SERPINH1, SERTM1, SFMBT2, SFRP2, SFRP4, SFTPD, SFXN3, SGO1, SH3BP2, SHH, SHISA2, SHISA7, SHISA9, SHOC1, SIGLEC1, SIGLEC10, SIGLEC14, SIGLEC8, SIRPA, SLAMF7, SLC11A1, SLC12A4, SLC15A3, SLC16A11, SLC16A4, SLC16A7, SLC18A2, SLC1A1, SLC24A3, SLC26A4, SLC2A2, SLC43A3, SLC45A2, SLC4A7, SLC6A9, SLC7A7, SLC8A3, SLC8B1, SLCO2B1, SLFN11, SLFN13, SLIT3, SLITRK2, SMARCD3, SMIM18, SMO, SMOC1, SMPD3, SMPDL3B, SNED1, SOCS1, SOCS3, SOD3, SORBS1, SP140L, SPDYE1, SPN, SPON2, SPP1, SPRN, SRGAP1, SRPX, SSC5D, STAB1, STARD9, STAT5A, STEAP1, STING1, STOM, STON1, SULF1, SULF2, SUSD2, SYDE1, SYNPO, SYT1, SYTL4, TAFA4, TAGLN, TAP1, TBX2, TDRD10, TENM2, TFAP2C, TGFB3, TGFBI, TGFBR3, TGIF1, TGM2, THBS3, THSD1, TIGIT, TIPE3, TLR7, TMED6, TMEM119, TMEM132C, TMEM150C, TMEM176A, TMEM37, TMEM45B, TMEM59L, TMPRSS11D, TNFRSF10B, TNFRSF10C, TNFRSF11B, TNFSF13B, TNN, TOB1, TOGARAM2, TOP2A, TPCN1, TPH1, TPH2, TPM2, TPSAB1, TPSB2, TRAM2, TRANK1, TRIM22, TRPA1, TRPC6, TRPV4, TSHR, TSKU, TSPAN1, TSPAN15, TSPAN4, TSPAN5, TSPO, TTBK1, TTC39C, TTC7B, TTLL6, TTYH3, TVP23A, TWIST2, TYMP, TYROBP, UBA7, UBE2QL1, UGT2B17, UNC5B, UNC5D, VANGL2, VASN, VAT1L, VCAN, VIM, VPS37D, VSTM2L, VWA1, VWCE, WAS, WFDC2, WNT3, WSCD1, WSCD2, WTIP, XDH, YBX3, ZBBX, ZCCHC24, ZEB2, ZFHX4, ZFP36, ZFP36L1, ZMAT4, ZMYND15, ZNF280B, ZNF385A, ZNF423, ZNF512B, ZNF726, ZPLD1, ZSCAN1, ZSWIM3, ZWINT
Column: 40246_2024_582_MOESM1_ESM.xlsx-Sheet1-Unnamed_3

Genes (2428): A1CF, AACS, AAMDC, AAMP, AASDH, AASDHPPT, ABAT, ABCA1, ABCA3, ABCF2, ABCG1, ABHD10, ABHD17C, ABHD3, ABI3BP, ABL2, ABR, ABRACL, ABRAXAS1, ABRAXAS2, ACAA2, ACACA, ACACB, ACADSB, ACAP2, ACAT2, ACD, ACER3, ACLY, ACO2, ACOT11, ACOT9, ACOX1, ACSF3, ACTB, ACTG1, ACTMAP, ACTN1, ACTR1A, ACTR2, ACTR3, ACTR3B, ACTR3C, ACVR1, ADA2, ADAM10, ADAT1, ADCY2, ADD3, ADGRF1, ADGRG2, ADGRV1, ADI1, ADNP2, ADPGK, ADSL, ADSS1, AEBP2, AFG3L2, AFTPH, AGA, AGFG1, AGL, AGO4, AGPAT3, AGTPBP1, AHSA1, AIG1, AIMP1, AIP, AK1, AK7, AKAP10, AKAP13, AKAP6, AKAP9, AKR1B15, AKTIP, ALDH16A1, ALDH1L2, ALDOA, ALDOC, ALG11, ALG3, ALG9, ALKBH5, ALMS1, ALPK3, ALS2, AMER3, ANAPC1, ANAPC4, ANGEL2, ANKHD1, ANKRD12, ANKRD27, ANKRD39, ANKRD40, ANKRD65, ANKZF1, ANO10, ANP32A, ANXA5, ANXA7, AP1AR, AP1S3, AP2A1, AP2A2, AP2B1, AP2M1, AP3B2, AP3M1, AP3S2, AP4B1, APOL4, APP, APPL1, APPL2, AQR, ARF3, ARF4, ARF6, ARFGEF1, ARFGEF3, ARFIP1, ARG2, ARHGAP12, ARHGAP18, ARHGAP29, ARHGEF10L, ARHGEF9, ARID1B, ARID2, ARID4A, ARIH1, ARK2N, ARL17A, ARL2, ARL4A, ARMC9, ARMCX1, ARNT2, ARPC1B, ARPC3, ARPC4, ARRDC3, ARSB, ARSG, ARSK, AS3MT, ASPH, ATF6B, ATF7, ATF7IP, ATF7IP2, ATG10, ATG14, ATG5, ATG7, ATIC, ATL3, ATOSA, ATP10D, ATP13A3, ATP1A1, ATP2A2, ATP5F1A, ATP5F1B, ATP5F1C, ATP6AP1, ATP6V0A2, ATP6V0D1, ATP6V1A, ATP6V1B2, ATP6V1E1, ATP8A1, ATP8B2, ATP9A, ATP9B, ATR, ATXN10, AVIL, B2M, B4GALT1, BABAM2, BACC1, BAG3, BAZ2B, BBLN, BBS2, BBS7, BCCIP, BCKDHB, BCL2L1, BCL2L13, BCLAF3, BECN1, BET1, BEX1, BID, BIN3, BIRC5, BIRC6, BLOC1S6, BLTP2, BLTP3B, BLZF1, BMERB1, BMP5, BMPR2, BNIP3, BNIPL, BOD1L1, BOLA2B, BPHL, BPNT1, BPNT2, BPTF, BRD1, BRD2, BRD4, BRWD1, BSCL2, BSDC1, BSN, BTBD10, BTBD7, BTBD8, BTBD9, BTF3, BUD23, BUD31, BZW1, C12orf75, C14orf132, C1QBP, C1orf35, C1orf74, C2CD4A, C2orf68, C3, C5AR2, C5orf22, C5orf24, C6orf120, C6orf62, C8orf33, C9orf78, C9orf85, CACFD1, CACNA1D, CACNA1H, CACUL1, CACYBP, CALM2, CALR, CAMK2G, CAMKK1, CAMTA2, CAP1, CAPN2, CAPRIN2, CAPS, CARD10, CARD11, CARHSP1, CASC3, CASP6, CASP7, CATSPERG, CBFA2T2, CBR4, CBX5, CBX6, CC2D1B, CCAR2, CCDC12, CCDC122, CCDC126, CCDC150, CCDC159, CCDC24, CCDC28B, CCDC30, CCDC32, CCDC59, CCDC88C, CCL5, CCM2, CCNI, CCS, CCSAP, CCSER2, CCT2, CCT5, CCT8, CCZ1, CD276, CD36, CD55, CD59, CD68, CD99L2, CDC42BPB, CDC42SE1, CDH12, CDH18, CDH2, CDH22, CDH6, CDHR4, CDIP1, CDK12, CDK5RAP2, CDK7, CDKN1A, CDV3, CEACAM1, CEBPZOS, CEMIP2, CENATAC, CENPT, CEP68, CEP76, CEP78, CEP95, CERCAM, CERK, CERS5, CES2, CETN3, CFAP251, CFAP68, CFAP70, CFAP74, CFAP92, CFAP97D1, CFDP1, CFL1, CFL2, CGNL1, CHCHD2, CHCHD7, CHDH, CHEK1, CHGA, CHGB, CHID1, CHMP1B, CHMP4A, CHP1, CHPF, CHRNB1, CHURC1, CIAO2B, CIB1, CIPC, CKLF, CLASP1, CLDN12, CLDN4, CLGN, CLINT1, CLIP1, CLK4, CLN8, CLPP, CLTA, CLU, CMAS, CMTM8, CNEP1R1, CNIH1, CNN3, CNNM1, CNOT10, CNOT11, CNOT4, CNOT6L, CNP, CNPPD1, CNTD1, COA3, COA8, COASY, COBLL1, COG1, COG2, COG4, COG5, COL27A1, COL8A1, COMMD2, COMMD6, COMMD9, COMT, COPB1, COPB2, COPE, COPS7B, COPZ1, COQ10B, COQ4, COQ5, COQ6, COQ7, CORO1C, CORO2A, COTL1, COX11, COX19, COX4I1, COX6A1, COX7A2L, COXFA4, CPD, CPE, CPEB1, CPNE3, CPQ, CPSF2, CPSF3, CPT1C, CREB3L2, CREBBP, CREBL2, CRIM1, CRK, CRNKL1, CRTAP, CRYBA2, CRYZL1, CS, CSGALNACT1, CSNK1E, CSTPP1, CTDSP2, CTDSPL2, CTNNB1, CTSC, CTSS, CTTN, CUTA, CUTC, CXXC4, CXorf38, CYB561D1, CYB5A, CYC1, CYFIP2, CYP20A1, CYP2U1, CYP3A5, CYRIB, CYSTM1, DACH2, DAPK2, DBT, DCAF11, DCAKD, DCK, DCLRE1C, DCPH1, DCTN5, DCTN6, DCTPP1, DDB2, DDHD2, DDX10, DDX18, DDX19A, DDX19B, DDX23, DDX27, DDX39B, DDX3Y, DDX46, DDX47, DDX5, DDX50, DDX55, DDX59, DEDD, DEF8, DEK, DENND10, DENND11, DENND4A, DENND4C, DENND6A, DENR, DEPDC5, DEPP1, DERL1, DESI1, DEUP1, DFFB, DGKB, DHDDS, DHRS4L2, DHRS7B, DHRSX, DHTKD1, DHX30, DIAPH2, DIP2B, DIPK2A, DIXDC1, DLK1, DMAC2, DMAC2L, DMTF1, DMTN, DMXL2, DNAAF10, DNAAF5, DNAH14, DNAJA2, DNAJA3, DNAJB1, DNAJB11, DNAJB12, DNAJB9, DNAJC10, DNAJC14, DNAJC27, DNAJC6, DNAL1, DNASE1, DNPEP, DOCK6, DOCK8, DPF2, DPH1, DPH6, DPM2, DPP9, DRAXIN, DRG2, DRICH1, DSG2, DSG3, DST, DSTN, DSTYK, DTD2, DTNA, DTWD2, DTX3L, DUSP3, DUSP4, DUSP5, DUSP7, DYRK2, DZIP1, DZIP3, EAF1, EBNA1BP2, EBP, EBPL, ECH1, ECI2, ECT2, EDARADD, EED, EEF1A1, EEF1A2, EEF1AKMT1, EEF1B2, EEF1G, EEF2K, EFCAB13, EFHC1, EFNB3, EGR1, EI24, EIF1, EIF1AX, EIF2A, EIF2AK1, EIF2AK4, EIF2S2, EIF3E, EIF3I, EIF3L, EIF4A3, EIF4G1, EIF4G2, EIF5A, EIF6, ELF2, ELF3, ELMO1, ELMOD3, ELOVL6, ELOVL7, ELP1, ELP2, ELP3, ELP6, EML5, ENO1, ENO2, ENPP1, ENPP4, ENTPD1, ENTPD3, ENTPD4, EPB41, EPB41L2, EPB41L4A, EPB41L5, EPCAM, EPHX2, EPN2, EPPIN, EPS15, ERCC1, ERGIC3, ERICH3, ERLIN1, ERLIN2, ERLN, ERO1A, ERO1B, ERP29, ERRFI1, ESD, ESF1, ESRRG, ESYT1, ESYT2, ETF1, ETFB, ETFBKMT, ETV1, ETV5, EVI5, EWSR1, EXOC2, EXOC6, EXOC7, EXOSC10, EXOSC2, EXOSC8, EXPH5, EYA3, EZH1, EZR, F11, F11R, FAAP20, FADS1, FAM120B, FAM131A, FAM135A, FAM13B, FAM149A, FAM153A, FAM162A, FAM171B, FAM184B, FAM217B, FAM219B, FAM221A, FAM227A, FAM229B, FAM234B, FAM91A1, FANCD2, FANCL, FAR1, FARP1, FARSB, FAT3, FAU, FBXO11, FBXO15, FBXO38, FBXO4, FBXO41, FBXO46, FBXO6, FBXO7, FCF1, FCSK, FDPS, FER, FEZ1, FEZ2, FFAR4, FGD4, FHIP2A, FIBP, FITM2, FKBP14, FKBP2, FLNB, FLVCR1, FMN2, FNBP1, FNBP4, FOS, FOSB, FOXN3, FOXO1, FOXRED2, FRG1, FRMD4B, FRMPD1, FRYL, FSD2, FTH1, FTL, FTSJ1, FTSJ3, FUCA2, FUNDC2, FXYD2, FYRD1, G6PC3, GAB2, GABARAP, GABARAPL1, GABPA, GALC, GALK2, GALM, GALNT1, GALNT10, GALNT11, GALT, GAPDH, GAREM1, GBP3, GCC2, GCFC2, GCG, GCLM, GCNT1, GDA, GET3, GFPT1, GGA1, GGCX, GGPS1, GINM1, GIT2, GK, GLCE, GLE1, GLG1, GLIPR1L2, GLRX5, GLS, GLTP, GLUL, GM2A, GMCL1, GMEB1, GMPPB, GMPS, GNA13, GNAI3, GNAS, GNB5, GNG2, GNG4, GNG5, GNL2, GNL3L, GNPAT, GNPDA1, GNPTAB, GNPTG, GOLGA2, GOLGA4, GOLGA8A, GORASP2, GPATCH1, GPBP1L1, GPCPD1, GPD2, GPHN, GPNMB, GPR155, GPR27, GPR82, GPX3, GRAMD2B, GRB10, GRB14, GRB2, GRIK2, GRK4, GSE1, GSK3B, GSN, GSTM3, GSTT1, GTF2B, GTF2E1, GTF2E2, GTF2F1, GTF2H1, GTF2IRD2, GTF3C1, GTF3C3, GTF3C6, GTPBP8, H1-4, H2AZ1, H2BC21, H3-3B, H4C3, HACL1, HADHA, HADHB, HAPSTR1, HAUS5, HAUS6, HDAC3, HDGF, HDHD2, HDIP1, HEATR5A, HECTD4, HELLS, HFE, HGSNAT, HHEX, HINFP, HINT3, HIVEP3, HLA-B, HLA-G, HM13, HMGCL, HMGN2, HMGN3, HMOX2, HNRNPA1, HNRNPD, HNRNPH1, HNRNPH3, HNRNPL, HNRNPLL, HNRNPM, HOMER2, HOOK3, HPCAL1, HPS4, HPS5, HS2ST1, HS6ST1, HSCB, HSD17B10, HSD17B12, HSD17B14, HSD17B7, HSDL1, HSP90AA1, HSP90AB1, HSPA14, HSPA1A, HSPA5, HSPA8, HSPD1, HSPH1, HTRA4, HTT, HUS1, HYCC1, IAH1, IAPP, IBA57, ICA1L, ICMT, ID2, ID4, IDH2, IDH3A, IDH3G, IDI1, IER2, IFI6, IFNGR1, IFNLR1, IFT20, IFT43, IFT52, IFT80, IFTAP, IGF1R, IGFBP5, IGIP, IGSF10, IKBKG, IL6R, IMPACT, INAVA, INO80C, INPP4B, INS, INSM1, INSR, INTS14, INTS2, INTS7, INTS8, IPO13, IPO8, IQCE, IQCK, IREB2, IRF2, IRF2BP2, IRF2BPL, IRF9, IRGQ, ISCA1, ISG20L2, ISY1, ISYNA1, ITGA1, ITGB5, ITGB8, ITIH5, ITM2B, IVD, IZUMO2, JAZF1, JMJD6, JMY, JSRP1, JUP, KANK1, KANK2, KANSL1L, KANSL3, KAT6A, KAT7, KATNBL1, KBTBD12, KBTBD2, KBTBD4, KCNE4, KCNJ2, KCNJ6, KCNK3, KCNMB2, KCTD13, KCTD19, KDM2A, KDM5B, KDSR, KEAP1, KIAA0319, KIAA0319L, KIAA1143, KIAA1217, KIAA1586, KIF13A, KIF13B, KIF1B, KIF27, KLB, KLC3, KLF10, KLF6, KLHDC2, KLHL24, KLHL36, KLHL9, KLLN, KLRD1, KMT2D, KMT5A, KNOP1, KPNA2, KPNA4, KRABD2, KRABD4, KRAS, KREMEN1, KRIT1, KRT8, L2HGDH, L3MBTL2, LAMB1, LAMB4, LAMP1, LAMTOR1, LAMTOR5, LAPTM4B, LASP1, LCA5L, LCLAT1, LCORL, LDLRAP1, LENG8, LEPROTL1, LETM1, LETMD1, LGMN, LIAS, LIMA1, LIMS1, LIN52, LIN54, LIN7B, LIPH, LLGL2, LMAN1, LMBR1, LMCD1, LMO3, LONRF2, LPIN3, LRP10, LRP11, LRP12, LRP2BP, LRPPRC, LRRC28, LRRC37A, LRRC37A2, LRRC40, LRRC41, LRRC47, LRRC58, LRTOMT, LSAMP, LSM1, LSM11, LSM14A, LSM7, LTAP1, LTB4R, LTO1, LUC7L3, LUZP1, LYPLAL1, LYSMD1, LYSMD3, LYZ, MACC1, MACF1, MACROH2A1, MAGEH1, MAGI2, MAGOHB, MAGT1, MAN1B1, MAN1C1, MAN2A2, MAN2C1, MANSC1, MAP1B, MAP1LC3B, MAP2, MAP2K2, MAP2K4, MAP3K1, MAP3K12, MAP3K13, MAP3K9, MAP4K4, MAPK3, MAPK8, MAPK8IP2, MAPK9, MAPT, MARCKS, MARK1, MARVELD2, MAST1, MAST3, MATCAP2, MBOAT2, MBTPS2, MCCC2, MCF2L2, MCFD2, MCM3AP, MCPH1, MCRS1, MDC1, MDM2, ME1, MEAF6, MECP2, MED11, MED12, MED14, MED18, MED19, MED21, MED27, MED29, MED4, MED6, MED7, MEF2A, MEIS1, METTL14, METTL15, METTL17, METTL2A, METTL3, MFN1, MFSD2B, MFSD8, MGAT4A, MGLL, MGST3, MICAL3, MICU1, MICU2, MIDEAS, MIEF1, MIEF2, MIGA1, MIMS1, MIMS2, MINDY2, MIS12, MISO1, MKKS, MLF2, MLXIP, MLXIPL, MMAA, MMRN1, MMS22L, MNAT1, MOAP1, MOB1B, MOB4, MON1B, MORC3, MORF4L2, MOSPD2, MPDU1, MPI, MPP1, MPP2, MPST, MR1, MRAP2, MRC1, MRPL1, MRPL13, MRPL2, MRPL28, MRPL3, MRPL34, MRPL42, MRPL46, MRPL48, MRPL49, MRPL9, MRPS15, MRPS18A, MRPS18B, MRPS22, MRPS24, MRPS27, MSANTD4, MSH6, MSI2, MSL1, MT-ATP6, MT-ATP8, MT-CO1, MT-CO2, MT-CO3, MT-CYB, MT-ND1, MT-ND2, MT-ND3, MT-ND4, MT-ND4L, MT-ND5, MT-ND6, MTA3, MTERF4, MTFMT, MTFR1L, MTG1, MTHFR, MTIF2, MTMR11, MTMR12, MTMR3, MTMR9, MTO1, MTPN, MTRES1, MTX3, MYADM, MYL12B, MYL6, MYLIP, MYNN, MYO10, MYO19, MYSM1, MYT1L, NAA20, NAA25, NAA60, NAAA, NACA, NADK2, NADSYN1, NAIP, NAP1L1, NAPG, NARF, NAV3, NBPF1, NBPF12, NBR1, NCALD, NCBP1, NCK1, NCMAP, NCOA1, NCOA3, NCOA6, NCOA7, NCOR2, NDRG1, NDRG2, NDUFA11, NDUFA2, NDUFA8, NDUFA9, NDUFAF2, NDUFAF7, NDUFB2, NDUFB4, NDUFB7, NDUFB8, NDUFS1, NDUFS4, NDUFS6, NDUFV3, NEBL, NECAB1, NECAP1, NECAP2, NEDD4L, NEGR1, NEIL2, NEK9, NELFCD, NETO2, NF2, NFE2L2, NFIA, NFKBIB, NFYB, NGLY1, NHP2, NHS, NIBAN3, NIFK, NIP7, NIPAL2, NIPBL, NIPSNAP2, NISCH, NKAPD1, NKIRAS1, NKX6-1, NLGN1, NLRP1, NME4, NMNAT1, NMNAT2, NMT2, NOA1, NOC3L, NOL11, NOL8, NOL9, NOMO3, NOP16, NPAS2, NPAT, NPC2, NPEPPS, NPHS1, NPIPA7, NPIPB4, NPIPB5, NPLOC4, NPM1, NPNT, NR0B1, NR1I3, NR3C2, NR4A1, NR4A2, NRAS, NRCAM, NRIP1, NRP1, NRXN1, NSD2, NSFL1C, NSL1, NSMAF, NSMCE2, NSRP1, NSUN6, NT5C2, NT5DC3, NTPCR, NUAK2, NUB1, NUDCD3, NUDT22, NUDT7, NUGGC, NUMA1, NUMB, NUP107, NUP133, NUP214, NUP42, NUP43, NUP58, NUP88, NUP98, NVL, NXF1, NXN, OARD1, OAZ1, OAZ2, ODF2, OFD1, OGDH, OGFOD1, OPA3, ORAI1, ORC6, OSGEP, OSGEPL1, OSTC, OTUB1, OTUD3, OTUD6A, OTUD6B, P2RX4, P3H4, P4HA1, PABPC4, PAIP2B, PAK1, PAK1IP1, PAK4, PALLD, PALS1, PAM, PANK3, PAPLN, PAPOLG, PAQR7, PARD3, PARP4, PARP6, PARVB, PAWR, PBRM1, PCBD1, PCCB, PCDH17, PCDHA10, PCGF1, PCGF5, PCIF1, PCLAF, PCMTD2, PCNA, PCSK2, PDCD4, PDCD7, PDCL3, PDE10A, PDE12, PDE3B, PDE6A, PDE6B, PDE8A, PDHA1, PDIA4, PDK4, PDLIM3, PDLIM5, PDX1, PDXDC1, PDZD8, PEAK1, PEG10, PEG3, PEX1, PFAS, PFDN5, PFKFB2, PFKM, PFN1, PGAP4, PGK1, PGM2L1, PGPEP1, PHAX, PHC3, PHF1, PHF12, PHF20L1, PHF3, PHKA1, PHLDB1, PHLDB2, PHYH, PIAS1, PIGB, PIGL, PIGN, PIGX, PIK3CA, PIK3CB, PILRB, PIN4, PITPNA, PIWIL2, PKM, PLA2G12A, PLA2G4C, PLAC8, PLCD3, PLCXD1, PLEKHA5, PLEKHB2, PLEKHH3, PLEKHJ1, PLOD2, PLOD3, PLP2, PLPP5, PLS3, PMEPA1, PML, PMM1, PMM2, PMPCA, PMS2, PNISR, PNKD, PNMA2, PNMA8A, PNO1, PNPLA4, POGZ, POLI, POLK, POLR1A, POLR1C, POLR1G, POLR2A, POLR2C, POLR2E, POLR3E, POLR3GL, POLR3K, POP4, POPDC1, POU2AF1, POU2F1, PPFIBP1, PPID, PPIL3, PPIL6, PPIP5K1, PPM1G, PPM1K, PPP1CB, PPP1R12B, PPP1R13L, PPP1R2, PPP1R21, PPP1R3B, PPP2R2B, PPP3CA, PPT1, PRDX4, PRELID3B, PRICKLE4, PRKAA1, PRKACB, PRKAG1, PRKAG2, PRKAR2B, PRKCA, PRKCI, PRKD3, PRKDC, PRKN, PRMT1, PRMT2, PROSER3, PRP4K, PRPF3, PRPF8, PRPH, PRPSAP1, PRR4, PRRC1, PRRG4, PRSS23, PRUNE1, PRXL2C, PSIP1, PSMA6, PSMA7, PSMB10, PSMB2, PSMB3, PSMB5, PSMC1, PSMC2, PSMC4, PSMC5, PSMD4, PSMD5, PSMD8, PSMD9, PSME3, PSMG3, PSPH, PSPN, PSTK, PTBP1, PTCD2, PTCHD4, PTDSS1, PTGR1, PTPN12, PTPN18, PTPN3, PTPN6, PTPRN, PTPRS, PTRHD1, PUF60, PURA, PYGB, PYROXD1, PYURF, QSER1, QSOX1, RAB10, RAB11A, RAB11FIP2, RAB11FIP4, RAB12, RAB13, RAB17, RAB18, RAB1B, RAB21, RAB22A, RAB27A, RAB2B, RAB33B, RAB3C, RAB3GAP1, RAB3GAP2, RAB42, RAB4A, RAB4B, RAB7A, RAB9B, RABEP1, RABL3, RACK1, RAD9A, RADX, RALGAPA1, RANBP2, RANBP3, RAPGEF6, RARS2, RASA1, RASGEF1B, RASL10B, RASSF4, RBBP4, RBBP5, RBBP8, RBBP9, RBFA, RBFOX3, RBIS, RBL1, RBM10, RBM12B, RBM19, RBM22, RBM3, RBM33, RBM41, RBM47, RBP1, RBP4, RBSN, RCAN3, RCN2, RCOR1, RDH10, RDH11, REEP3, REEP5, REPS1, RERG, RESF1, RETREG2, REV3L, RFC1, RFC2, RFC5, RFLNB, RFT1, RFX6, RGP1, RGPD6, RGS11, RGS2, RGS9, RHBDD1, RHBDD2, RHBDF2, RHOQ, RIGI, RIMS2, RIOK2, RIOK3, RIPK1, RMDN1, RNASEH1, RNF10, RNF103, RNF114, RNF14, RNF141, RNF157, RNF167, RNF168, RNF170, RNF180, RNF181, RNF185, RNF217, RNF220, RNF7, RNFT2, RNH1, RNMT, RNPC3, RNPS1, ROBO1, RPA3, RPAP1, RPGRIP1L, RPL10, RPL10A, RPL12, RPL13A, RPL14, RPL15, RPL17, RPL17-C18orf32, RPL18, RPL18A, RPL19, RPL23, RPL24, RPL29, RPL3, RPL30, RPL32, RPL34, RPL35, RPL35A, RPL36, RPL37, RPL5, RPL6, RPL7, RPL7A, RPL8, RPL9, RPLP1, RPN1, RPRD1A, RPS10, RPS14, RPS15, RPS15A, RPS18, RPS19, RPS19BP1, RPS20, RPS23, RPS25, RPS26, RPS27, RPS27L, RPS28, RPS29, RPS3, RPS3A, RPS4X, RPS6, RPS6KB1, RPS7, RPS9, RPSA, RPUSD3, RRAGB, RRAGC, RRAGD, RREB1, RRM1, RSF1, RSL24D1, RSPH3, RSRP1, RSU1, RTF2, RTL5, RTL8C, RTN4, RUBCN, RUFY2, RUNDC1, RUVBL2, RWDD4, RYK, S100PBP, SACK1G, SAE1, SAMD11, SAMD3, SAMD4A, SAMD8, SAR1A, SAT1, SBF2, SCAF11, SCD, SCG2, SCG3, SCLT1, SCLY, SCN11A, SCN3B, SCN9A, SCOC, SCPEP1, SCRN1, SDAD1, SDCCAG8, SDE2, SDHAF2, SDHAF4, SDK1, SEC11A, SEC13, SEC16A, SEC22A, SEC23B, SEC63, SECISBP2, SEL1L, SELENOH, SELENOK, SELENOM, SELENON, SELENOS, SELENOW, SEMA4C, SEMA5A, SEPHS1, SEPHS2, SEPTIN6, SERF1A, SERF1B, SERF2, SERGEF, SERP1, SERPINB6, SERPINB9, SESTD1, SETD4, SETDB1, SETDB2, SETX, SEZ6L, SF3B1, SF3B3, SFMBT1, SFPQ, SFR1, SFXN5, SGSM1, SH2B1, SH2D3A, SH3BP2, SH3GL2, SH3GLB1, SHC1, SHFL, SHISAL1, SHPRH, SIAE, SIAH1, SIDT2, SIK2, SIM1, SIN3B, SINHCAF, SIRAL2, SIRT2, SIRT5, SIVA1, SKIC8, SKIL, SLC11A2, SLC12A2, SLC12A9, SLC13A5, SLC14A2, SLC15A4, SLC16A12, SLC16A9, SLC25A1, SLC25A14, SLC25A26, SLC25A3, SLC25A32, SLC25A39, SLC25A40, SLC25A44, SLC25A46, SLC25A5, SLC25A51, SLC25A53, SLC25A6, SLC29A1, SLC2A2, SLC30A4, SLC30A7, SLC31A1, SLC33A1, SLC35A1, SLC35A3, SLC35B1, SLC35D1, SLC35E1, SLC35F3, SLC35F6, SLC37A3, SLC38A4, SLC38A6, SLC39A11, SLC39A14, SLC39A4, SLC39A6, SLC39A7, SLC41A1, SLC44A1, SLC4A1AP, SLC4A8, SLC5A5, SLC66A1, SLC7A2, SLC7A5, SLC9A8, SLTM, SLX4IP, SMAD1, SMAD9, SMAP2, SMARCA4, SMARCE1, SMC4, SMC6, SMG7, SMIM12, SMIM14, SMIM15, SMIM29, SMIM7, SMN2, SMNDC1, SMPDL3A, SMS, SMU1, SMURF2, SMYD4, SNAP23, SNAP25, SNAP29, SNCA, SNRNP200, SNRNP25, SNRNP35, SNRNP48, SNRPD1, SNU13, SNUPN, SNURF, SNW1, SNX1, SNX16, SNX27, SOCS4, SOD2, SORBS1, SOS2, SOX6, SP100, SP140L, SP4, SPACA9, SPAG16, SPAG7, SPAST, SPATA13, SPATA33, SPATA6L, SPC25, SPCS2, SPDYE2, SPG11, SPG21, SPG7, SPIB, SPIDR, SPIN1, SPIRE1, SPIRE2, SPOP, SPOPL, SPP1, SPPL2A, SPRYD3, SPRYD4, SPRYD7, SPTLC1, SPTLC2, SPTLC3, SPTY2D1, SQSTM1, SRA1, SREBF1, SREK1IP1, SRFBP1, SRGAP2, SRP14, SRP54, SRP68, SRP72, SRPK2, SRPRA, SRPRB, SS18, SSH2, SSNA1, SSR2, SSR3, SSR4, SSRP1, ST13, ST3GAL5, ST6GAL1, ST7L, STAMBP, STAP2, STARD3NL, STARD9, STAT1, STAT5B, STAU1, STAU2, STK25, STK38L, STK4, STMN1, STMP1, STON2, STPG1, STT3A, STUB1, STX16, STX1A, SUCLG2, SUCO, SUDS3, SUGP2, SUOX, SUPT16H, SUPT6H, SUPV3L1, SUZ12, SYAP1, SYDE2, SYNE1, SYNE2, SYNE4, SYNJ2, SYNJ2BP, SYS1, SYT13, SYT17, SYTL1, SZT2, TACC2, TADA1, TAF11, TAF13, TAF1A, TAF1B, TAF8, TAGLN2, TAGLN3, TALDO1, TANC2, TANGO2, TAOK1, TAPBPL, TARBP1, TARS2, TARS3, TASOR2, TATDN1, TBC1D10B, TBC1D20, TBC1D9B, TBCK, TBK1, TBL1X, TBL1XR1, TCAF2, TCEAL4, TCF4, TCOF1, TCTA, TCTN1, TDG, TECPR1, TECR, TENT2, TENT5C, TEP1, TERB1, TERF1, TERF2IP, TES, TEX30, TFF3, TGM2, TGS1, THAP4, THAP5, THAP6, THOC1, TIAL1, TIAM1, TIMM13, TIMM17A, TIMM17B, TIMM21, TIMM23, TINF2, TIPIN, TIPRL, TJAP1, TLE2, TLE3, TLK2, TM2D3, TM7SF3, TM9SF1, TM9SF2, TMBIM1, TMED1, TMED2, TMED4, TMED9, TMEM123, TMEM127, TMEM128, TMEM130, TMEM138, TMEM141, TMEM144, TMEM14B, TMEM14C, TMEM150A, TMEM150C, TMEM154, TMEM161B, TMEM167B, TMEM168, TMEM176A, TMEM176B, TMEM214, TMEM222, TMEM236, TMEM242, TMEM245, TMEM248, TMEM256, TMEM35B, TMEM37, TMEM38B, TMEM45A, TMEM50B, TMEM64, TMEM67, TMEM68, TMEM87A, TMEM9B, TMIGD2, TMSB10, TMT1A, TMUB2, TNFRSF21, TNKS, TNPO3, TNS3, TOMM7, TOP1, TOP6BL, TOR1AIP2, TPH1, TPI1, TPMT, TPP2, TRAF3IP2, TRAF6, TRAK1, TRAPPC1, TRAPPC11, TRAPPC4, TRAPPC9, TRIM4, TRIM45, TRIM69, TRIOBP, TRIP12, TRIP4, TRIQK, TRMT112, TRMT9B, TRNT1, TRPM4, TRPM6, TRPV1, TRPV3, TSC1, TSC2, TSC22D1, TSLIG3B, TSPAN13, TSPAN6, TSR1, TTBK2, TTC14, TTC17, TTC19, TTC21B, TTC39C, TTC5, TTC8, TTC9C, TTLL3, TTLL5, TTPAL, TTR, TUBA1B, TUBA1C, TUBA4A, TUBB, TUBB2B, TUBD1, TUBGCP2, TUBGCP5, TUBGCP6, TUFT1, TVP23B, TXLNA, TXN, TXN2, TXNDC11, TXNL1, U2AF1, U2AF1L4, U2SURP, UBA52, UBAC2, UBAP2, UBC, UBE2D3, UBE2G1, UBE2I, UBE2V1, UBL5, UBLCP1, UBOX5, UBP1, UBR3, UBR4, UBR7, UBXN1, UBXN2A, UBXN2B, UFL1, UFM1, UGDH, UGT8, UMPS, UNC45A, UPF3A, UPK3BL1, UPRT, UQCC1, UQCRB, URI1, URM1, USB1, USP1, USP22, USP25, USP3, USP38, USP4, USP53, USP54, UTP14C, UTP23, UVSSA, VAMP2, VAPB, VASH2, VAT1L, VCL, VCPIP1, VDAC1, VHL, VIL1, VIRMA, VKORC1L1, VPS11, VPS33B, VPS35L, VPS39, VPS4A, VPS50, VPS51, VPS53, VRK3, VWCE, WASF2, WASHC4, WBP2, WDR11, WDR17, WDR33, WDR45, WDR45B, WDR46, WDR55, WDR6, WDR73, WDR76, WIPF2, WIPF3, WRNIP1, WSB1, WWOX, WWP1, WWTR1, XKR9, XPNPEP3, XPOT, XPR1, XRRA1, YARS1, YBX3, YEATS2, YES1, YIF1A, YIPF5, YPEL1, YTHDC2, YWHAE, YWHAH, ZBED5, ZBTB3, ZBTB4, ZBTB43, ZC3H18, ZC3H6, ZC3H8, ZC3HAV1, ZCCHC4, ZCCHC9, ZDHHC13, ZDHHC2, ZFAND1, ZFAND2B, ZFP30, ZFP64, ZFP82, ZFP90, ZFX, ZFYVE16, ZGRF1, ZHX3, ZMAT2, ZMYM2, ZMYM4, ZMYM5, ZMYM6, ZNF101, ZNF135, ZNF140, ZNF154, ZNF160, ZNF165, ZNF200, ZNF22, ZNF226, ZNF248, ZNF260, ZNF274, ZNF280B, ZNF283, ZNF3, ZNF302, ZNF317, ZNF318, ZNF320, ZNF326, ZNF329, ZNF333, ZNF33A, ZNF33B, ZNF341, ZNF345, ZNF37A, ZNF395, ZNF396, ZNF430, ZNF431, ZNF432, ZNF468, ZNF483, ZNF490, ZNF492, ZNF493, ZNF512, ZNF514, ZNF516, ZNF518B, ZNF528, ZNF532, ZNF544, ZNF548, ZNF554, ZNF555, ZNF557, ZNF561, ZNF567, ZNF568, ZNF576, ZNF583, ZNF585A, ZNF587, ZNF611, ZNF652, ZNF655, ZNF669, ZNF670, ZNF675, ZNF677, ZNF680, ZNF7, ZNF714, ZNF721, ZNF738, ZNF75A, ZNF766, ZNF780A, ZNF793, ZNF808, ZNF814, ZNF839, ZNF841, ZNF85, ZNF850, ZNFX1, ZRANB1, ZSCAN12, ZSCAN18, ZSCAN22, ZSWIM1, ZSWIM7, ZYG11B, ZYX, ZZZ3
Column: 40246_2024_582_MOESM1_ESM.xlsx-Sheet1-Unnamed_4

Paper: PMC10851551 (part 1 of 2)
